Paper: PMC12289921 (part 8 of 13)
Source: Rummagene, which extracts columns of genes from supplementary tables. Genes are given as human symbols even where the study used another organism, and not in the table's order.

Column: 41467_2025_62099_MOESM5_ESM.xlsx-ALV-05-139-02-Gene_Symbol
Genes (1211): PGAM5 ATP5F1B TMA7 AP2M1 PCMTD2 DPYSL2 SMARCD1 STAG2 NOMO1 RCOR2 ACTR10 AP2B1 GSS RPL38 RPL15 RAE1 STIP1 TFAP2B PSMC3 RRS1 ACADVL XRCC4 POLR2B FBXW5 WAC RPLP2 FUBP3 SRP68 GDI2 STRBP NUP98 PSMD10 UMPS DECR1 RCL1 PDE4C GCN1 PRPSAP2 TUBG1 EIF3H NBN COXFA4 IGBP1 EDF1 PDIA3 EEF1E1 SFN FBL TCERG1 SAPCD2 MCM2 HDAC6 H2BC4 HDGF HSPA6 U2AF2 EIF4G2 CHAF1B FHL2 EXOSC3 PRPF4 FKBP4 CALU RPS4Y2 SNRPA LRPPRC FSD1 HSP90B1 FLII RBM14 IDH2 HNRNPA1 MARS1 GPATCH4 RBBP7 CCT3 LDHA CAPZA1 MYL6B AIFM1 SNX27 PRPSAP1 PSMC4 PAXBP1 DDX19B POLR3E SAMHD1 SSRP1 MAPRE1 POLR2E SLX9 NHP2 SLAIN2 DYNC1LI1 PCBP1 CLTA SLC4A1AP RPS28 NUDT21 QARS1 PARP1 WDR83 SLC25A6 PLBD2 PSMB1 PFKP RAB3GAP2 KLHL9 SNRNP40 RPL10 STRAP HSPE1 YWHAQ MDN1 CNDP2 EIF6 HNRNPA2B1 DSP TXLNA ANAPC4 ABHD10 FKBP3 KIF5B MAOA NUMA1 DNAJC3 HCFC1 MAB21L1 CSTF2T VIM IMPDH2 GNE TUBA3C NOL11 DYNC1I2 HSPA1A MRPS27 ACLY HNRNPF PRPF19 RPL22 RPL36A RBM15 TARS1 H2AZ2 DHX38 PPWD1 MAP7D2 HSD17B10 TRIM28 DPYSL5 MRPL16 UTP11 LARS1 DCTN4 PPP4C RPL24 ATP6V1B2 PCNP HIP1 ZNF512 CRIPT NUP188 MRPS18B RPS6 USP14 ZNF207 FXR1 CHD4 TIMM13 RPP30 G3BP2 WDR11 PPIE MED15 DDX39A GRWD1 GPI DDX23 CSTF3 MORF4L1 DERPC DRG1 RBM34 EIF2S2 PSMA6 RPS3A TSLIG3B RPS4X NEDD1 POLR2H CCT5 SMC4 RTCB EEF1D SAP18 VPS26B USP39 CDK1 PSME3 PRRC2A GTF2I NOP16 RBM10 CDC23 PDLIM7 UGGT2 GALC PPM1G FAM162A DSG1 SUPT16H PHB1 CALD1 DNAJC9 DEK AP1B1 RCN2 DDB1 SMG9 XRN2 PPP1CB NDUFS2 ETFA ARRB2 ZNF146 KHDRBS1 CAPRIN1 MCM5 PSMA4 NDUFA8 POLR1C MTPAP GIT2 DHX40 PDIA4 NDUFAF2 SF3B3 ERH PKM DCTN1 PPP2CB PSME4 HDAC1 DSC1 DNMT1 CSE1L H1-0 CAD BAG2 MCM7 CSDE1 DCTN2 HNRNPM WDR74 AP2A1 RPS15A ETF1 DAP3 POLR3C NOP2 MYBBP1A H1-10 SETSIP CDK11A MRPS28 MRPS15 PSMD6 CCT8 SKIC3 TPM1 UCHL5 MSH6 PSMA7 PRDX6 CHTOP FARSB LRRFIP2 AIMP2 EEF1G ACACA KDM4C RPL18 RPL12 P4HB LUC7L3 CCDC137 NDUFA6 SNRNP70 ARGLU1 RPS8 PSMC6 IFIT5 MTHFD1 FARSA RPS19BP1 FLNC SRRT DHX15 NOP53 MAD2L1 RPL13 MRPS7 MIEF1 EIF3D DCX MYL6 MRPL3 PRPH TTC5 GAPDH PSMD14 PSMA1 SEPTIN9 NUP62 FBXO21 NPM1 H2AX ELAVL3 PRPF3 GART NUP88 UBR1 RDX EAPP EIF2B3 H1-5 INA RBM8A DYNLL2 RPS10 PPP1CC NUP153 RPL27A CTSB BAIAP2 POLR1B RBFOX2 ABCE1 PLRG1 HP1BP3 FH AFDN BCLAF1 PSMA5 RPS27L EIF3J RUVBL1 PABPC4 PPP6C ARHGEF7 VPS26A RPS23 EDC3 EXOSC10 FASN GNB2 DIABLO GSK3B TSSC4 UQCRC2 EIF3M CDC5L DDA1 PDS5A CTNND1 ACOT8 NHEJ1 SCML2 RANGAP1 SPAST TRIP13 HADHB PRPS1 EWSR1 POTEE CWC15 CCT7 WDR5 PDHA1 HMGN5 NIPSNAP1 ATXN2L FRG1 PNPT1 SUGP1 PSMC5 NDUFS3 LANCL1 ALDOC HNRNPC CCNB1 CPSF7 EIF4E2 TCEA3 ABCF2 HSPA4 CORO1C HMGB2 PRPS2 TCP1 EIF2B1 CAND1 MAP4K5 MYL12A CFL1 MTREX RBM4 EIF2B5 SRP19 PTGES2 ARHGEF6 PIN4 PRAME GLUD1 H3-7 RPL8 RAF1 GTF2F1 COPB2 PPIB SMARCE1 FNBP1L POLDIP2 HTRA2 EML4 NOL6 EZR RCN1 KLHL13 TSEN2 RPS18 NCDN ATP5PD RPL11 BCAS2 NSRP1 SFPQ EEF2 CALM2 COPB1 POLDIP3 AP3M1 DCAF7 RPL14 TPP2 MRPS12 RO60 SRP72 LIMA1 MCM6 SLIRP MYH9 RALY CIRBP EPRS1 AAR2 NAA50 RPL27 PRPF6 HNRNPD CCT6A GAR1 ZWILCH PSMC1 SARNP STAG1 ALDH16A1 DNM2 PSMB7 GTF3C5 SERPINH1 PFDN2 ILF3 ALYREF EFTUD2 PSMD5 MRPS16 HSPB1 HNRNPUL2 DNAJB1 TIMM50 TXNL1 PFKM MKI67 DDX46 HNRNPL RPL37A PSMD8 HNRNPU PSMA2 COPG1 RPL17 HSPBP1 SMCHD1 POLR2A COX4I1 CSNK2B DDX28 LRCH2 ATP5F1C HSD17B12 CALR MRPL37 FLNA TUBB UBTF HSPD1 SEPTIN8 EXOC4 ZNF672 ACTN4 ABCF1 UTP15 EIF4B CAPZB PUF60 PCMT1 CHCHD3 WAPL SMC1A HSPA9 EMG1 NOP10 NAP1L1 PLD3 MRE11 PDK3 UPF1 MDH2 RPUSD3 HABP4 WDR82 CRBN G3BP1 DHX33 MRPL43 CAPZA2 CAAP1 PSMA3 SLC25A12 KLC2 TBK1 RPS15 CSTF2 UBAP2L ANAPC1 DBH EIF4G1 GTF2F2 SNW1 ZW10 HNRNPDL KPNA6 NSA2 RFC2 ENY2 AP3B1 ZNF22 PBDC1 DDX47 NAP1L4 POLR1A ATAD3A KAT2A NSF STMN1 EIF3B RPL7 CSNK2A3 PLOD1 HELLS RFC4 LIG3 NAGLU H1-3 RP9 SF3B2 LMNB2 RBM39 EIF4E ACTR1A ZC2HC1A AVEN HSPA5 RNPS1 GIT1 RRP9 SEPTIN11 SEPTIN2 IGF2BP1 EBNA1BP2 RFC5 SMC3 TJP1 NUP50 EXOC1 DDX1 FECH RPL19 PPAT CHCHD2 RPN1 ASCC1 TRMT112 SERF2 MAP1B RPS16 SRSF9 PPIL4 PYM1 UBE3A IPO9 NUCLEOLIN RPL7L1 U2SURP AURKB VPS53 COG4 NKIRAS2 DDX49 PLG VPS16 CHERP HRNR PSMD13 SF3B6 RBM17 LIN7C ALDH18A1 ALDH1B1 PPP1CA RPS9 EXOSC1 INSM2 EXOSC7 PSMB5 RNF166 SRSF7 ENO1 PPIL2 LMNA MAGED2 CCT4 PGK1 YWHAZ LARP4 TPX2 SRSF3 RPL7A RPL3 KIF5C SYNCRIP ALDH7A1 NOSIP RPS25 RPL35A RACK1 RPS12 HSPH1 MYH10 SRFBP1 SSB ARL6IP4 SUB1 SEPTIN6 SKP1 RAB11A GFPT1 CDKN2AIP EIF3A CSNK1A1 PRDX2 SF1 SSBP1 RRP1B TCF12 PTBP1 ZBED3 COPG2 SHMT2 BANF1 TRMT10C PSMB3 ALDOA SLC25A3 PSMD1 P4HA1 GPATCH11 EIF3L NUP93 SERBP1 ELAVL1 NDUFA5 PHGDH VPS29 SMARCD2 IGF2BP3 MYEF2 HSPA4L INTS14 CSNK1E IK KPNA2 DNAJA1 TOMM34 RMDN1 POLR3B ANAPC7 SYN1 EIF1B CCDC86 PAK1IP1 PPT1 SNRPB2 AP2A2 CKAP5 DNAJA3 JUP DYNC1H1 RARS1 CTPS1 CLPX VRK1 PAF1 EED THOC3 TRUB2 ENAH TFIP11 MARCKS AKIRIN2 DDX5 FUBP1 SYNJ2 PGAM1 EIF3K TCOF1 ECD CTU1 UBR2 RPL23 LRRC59 NUP155 SMARCB1 GOT2 ATP5PO MRPL11 RPLP0 COPZ1 CSNK2A2 SLC25A4 CYCS NCBP2AS2 PSMB4 DLST OXSM TAF4 IARS1 MAP4 U2AF1 GFM1 STEEP1 BAG3 CD2BP2 HNRNPUL1 CSTA YTHDF1 PAXX EIF2AK2 GLYR1 NBR1 NOP56 ASL ELOC GANAB TRIM21 EEF1B2 CMBL SNRNP200 PFN1 SF3A2 GTF3C4 PATZ1 VPS4A TBL1XR1 HSD17B4 TCAF1 PRPF38B KIF22 PRPF8 TUBB3 PFKL PHC2 PSMB2 MYO1B EIF3F HNRNPK PSMD2 ATP1A1 CCDC124 LMNB1 RPS20 MARK2 SF3B1 POLR1E MTA2 NUP214 DNAJC10 ACAD9 YWHAE EXOSC2 SLC25A5 FEN1 C1orf35 TPI1 SMNDC1 WDR43 ILF2 TBC1D5 NCOA5 PRKDC CCT2 POLR2C RPS7 TLE3 DIS3 PNN VARS1 PCNA RPS5 RUVBL2 HNRNPA0 POLR3D YARS2 PRDX4 RPL21 EHMT1 DIMT1 ACADM CNOT9 RPL18A MRPS17 UTP4 MRPS31 GPHN IKZF2 PAAF1 LDHB ARCN1 CRYBG3 HSPA8 HDAC10 SEPTIN5 SASS6 METAP1 RPL4 DHX35 CHAMP1 VCP GLUL MTA1 NOLC1 TMPO NDUFAB1 SRSF1 CCNK TRMT6 KARS1 RPL26 PDHB YTHDF2 ATP5F1A PSME2 SF3A1 WBP11 RPL9 CLTC TUBB2A ARF4 POP4 ACTL6A SNRPG SALL4 PYCR2 SRSF6 MIOS RPS29 SRPK1 RPL23A MCM4 KNOP1 DCLK1 MRPL14 RFC3 CCDC59 HTATSF1 KPNB1 DDX39B BCHE FOCAD DERA TUBB1 RCC2 PDIA6 WIZ TSLIG3A HNRNPAB PHB2 ELAVL2 ARPIN SRP9 PABPC1 LLPH HSPA1L PSPC1 CCAR2 TUFM RBM25 NDUFAF4 CWF19L1 VASP RPL36 ERGIC1 KDM1A XRCC6 SEH1L PSMD4 SRSF5 PPA1 MTA3 NUP35 SNRPE SNRPD2 CPNE9 THRAP3 PRMT1 MTHFD2 CENPV SEC13 DDX41 PHF5A PYCR1 CFAP20 COPE DDX17 IWS1 TRIM29 RBBP4 ZC3HAV1 ERAL1 HSP90AB1 RBM22 BUD31 RPS13 PSIP1 RSRC1 GATAD2B MRTO4 SNRPD3 SNU13 SMARCC2 DOCK7 SMARCC1 HARS2 RPL35 PEBP1 RPL6 TLE4 CDK9 REPIN1 HNRNPA1L2 HNRNPCL3 SSR4 ACTR2 RPL31 HNRNPR SARS1 GTF2B AP3S1 EIF3E RPS19 ARPC2 UCHL1 STAU1 MSN SMU1 PARK7 PA2G4 RTRAF NLE1 NARS1 ACTG1 PRMT5 RPS11 GSTP1 PPA2 POLR1D UTP18 DNAJA2 CPSF1 WDR77 RNF2 MDK ZNF692 TARDBP ME2 RPS24 CMSS1 POP1 NOP58 CTNNBL1 EIF4A1 GNAS PAICS FUS CTNNA1 MRPS35 GAP43 TCP11L1 CPNE8 RPL32 MFAP1 FMC1 RSL1D1 DHX9 CBX2 WDR48 NTPCR RAVER1 CCDC134 TUBA4A RPS14 C3 HNRNPA3 ADAR C1QBP DDX21 SKIC8 ELOB APEX1 HNRNPH1 ZRANB2 BUB3 EIF2B2 SNRPD1 RRP7A HSPA2 FYTTD1 PDK1 ATXN2 TUBA1C MCRIP1 PSME1 RPS2 WDR7 CDC27 RPL30 MBD3 TFAP2A MANF PSMD7 VPS51 NDUFA9 FBLL1 POLR3A RPL28 SKIC2 CDC73 MCMBP SART1 AARSD1 AIMP1 GADD45GIP1 DARS2 CNP SRRM2 YWHAB XRCC5 MCTS1 PRRC2C ADNP RPS17 RPL5 DNAJB6 TUBB6 PPP2R1A RAN SNRPA1 TOP1 THOC1 TACC2 RPP38 RBM7 CBX8 CSNK1D DARS1 EIF2S1 PSMB6 ALKBH5 EEF1A2 SMG8 DDX50 CHLSN KLC1 CACYBP RPL34 TPD52L2 MRPS23 RBMX COPA THOC6 TRIP4 HADHA SMC2 EIF2A MCM3 SPTAN1 YBX1 EIF3G KHSRP PCBP2 TUBGCP2 RPS26 NDUFAF3 HDLBP EIF2S3 ZNF219 FHL3 NDUFS5 SEPTIN7 RPS3 DKC1 VPS35 MSI2 TUBB4A NMT1 DDX6 EIF4A3 IKZF4 SHMT1 SRPRB PPOX GATAD2A SAP30BP NONO CAP1 NME1 SND1 CUL2 BASP1 TRA2B PDS5B EIF3I GLUD2 YWHAG SPTBN1 PRDX3 TFAM POTEJ MATR3 DHX30 ACAT1 GLO1 RPL10A ESYT2 MRRF PSMC2 SRP54 SDHB POLR1G LRRFIP1 ACIN1 VWA8 SF3A3 SNRPB HSP90AA1 USP7 CBX3 GATA2 RBM28 RAD50 SLC25A13 DDX3X TUBA1A SEPTIN3 H4C1 TFB2M MAP7D1 YARS1 FAU PRSS3 INTS13 HDAC2 TBL3 RTL1 PSMD12 EIF2B4 PSMD11 WTAP MAP2 MRPL19 SRP14 ZMYM2 CLTCL1 MORF4L2 PSMD3 PDLIM5 CNN3 CKMT1A EIF3CL

Column: 41467_2025_62099_MOESM5_ESM.xlsx-ALV-05-151-02-Gene_Symbol
Genes (1302): WDR3 NOL7 P4HA1 ZNF316 GNAS GIT2 SART1 MAB21L1 MDN1 KLHL9 CALM2 CNOT1 RUVBL1 ATP6V1B2 XRN2 DNAJA3 PCMTD1 HSPA4 HDAC1 YWHAZ GSS NOP10 PYCR1 CCT3 SLC4A1AP WDR43 GTF3C4 YARS2 HNRNPCL3 VPS35 SNRPD3 CPNE8 HARS2 RPL6 CLTCL1 RBM25 SNRPD1 PSMC6 ZNF35 ARF4 PPOX UBA1 NIPSNAP2 DYNC1H1 ELAVL1 CNOT10 MYH10 HRNR ACTN4 NBR1 ALDH1B1 TBC1D5 SEPTIN7 FRG1 YBX1 SLC25A13 PPP2R1A BAIAP2 PSMB7 GAPDH MRPS27 ACAP2 CDC5L CPSF7 DIS3 SMC1A RCL1 CFAP20 TUBA1A HTRA2 VPS51 ERAL1 PLOD1 KHSRP REPIN1 EIF3A ACACA PRAME STEEP1 KIF5C COPZ1 RARS1 RAE1 CAP1 DHX15 TACC2 ILF3 C1QBP TUBA3C PPP6C DNMT1 GLO1 TARDBP COG4 MARS1 RPL11 SLC25A3 CHAMP1 YARS1 FKBP4 NUP98 EML4 MRPS34 HSP90AB1 RBBP7 SYNCRIP ACAT1 PPT1 VCP SRP14 H2AZ2 SF3B3 ECD RAN POLR2H NT5DC2 HADHB EXOSC4 VRK1 SYN1 DDC POP1 HNRNPAB COPA DDX18 CSNK1A1 POLR3C NDUFS2 H4C1 KAT2A EPRS1 SETSIP ELOB CIRBP SRSF3 PHC2 RPL27 MTPAP RPL10 CHCHD2 XRCC5 IMPDH2 RNF166 HIP1 COPB1 HTATSF1 COLGALT1 MCRIP1 NOP58 MAP7D1 XRCC6 SEC13 NUDT21 PSMD7 PCNA RBFOX2 DDX3X PPP1CC FH RPL7 MYO1B FXR1 TJP1 SNRNP200 CRIPT SMG9 ME2 IGF2BP1 NUP50 NOSIP TMEM33 H3-7 SEPTIN2 DDX41 FNBP1L TRMT2A ASCC1 PFKL RCC1 CMBL EEF2 NHP2 AP2B1 MIS18A LRPPRC NUP35 GLUD2 PSMC2 NUP88 MRPL3 PSMD5 MTHFD2 PTGES2 RTCB UGGT2 RPL21 PA2G4 STMN1 ALDH7A1 RUVBL2 HNRNPH3 IPO9 SF1 MAGED2 OLA1 SRPRB TFAP2A ABHD10 PSMC1 DSC1 PSPC1 FSD1 MRPS23 DHX9 NUP188 KIF5B MTA3 POLR2A RPS3 TUBB6 CAPRIN1 MNAT1 EXOC1 RPS29 POLR1B THOC6 TSEN2 PPAT FUBP1 VASP VARS1 ANAPC1 MORF4L2 RPS26 PSMA6 PFN1 MDH2 NCBP1 PTPMT1 ACTR10 MATR3 MCM2 MRPS28 SSR4 PHB1 RRP7A DDX1 DCX DCTN1 CSE1L RAB11A UBAP2L CTSC ALDOA DIMT1 TRA2B MSN PRPF4 SARS1 AP2A1 UBR1 HSPBP1 GDI2 MRE11 CLTC NDUFS5 NUP62 JUP SNX27 MRPS2 PYCR2 RCN2 HSP90AA1 DDX28 RBM17 POLR2E PSMD8 ESYT2 SKIC2 KIF22 RPS2 KHDRBS1 SEPTIN3 YTHDF1 CNP FASN RPL7L1 TPI1 HNRNPL RPS8 SNRNP40 WDR74 RPS20 ETFA PARK7 ANP32A PABPC1 SNRPD2 SMC4 NXF1 RPP38 PPP2CB POLR1E KNOP1 CSTF3 PPP1CA TLE3 PPIE HDAC6 PYM1 PPWD1 VPS26A RBM14 ACTL6A NDUFA6 MRPL1 RPL38 NPM1 WAC PRPSAP2 INTS14 CSTF2T ZFR OXSM MRPL11 PUF60 RCOR2 FLNA DNAJB11 MRPL37 DNAJC10 CCDC134 RBM28 WBP11 PPP4C CARD9 SKIC3 ZCCHC17 RPL18 EIF2B1 PPA1 TUFM VPS53 WDR83 USP14 EIF3I PSIP1 INTS13 CPSF1 ARHGEF6 GNL3 PRMT5 LRCH2 TRAP1 IARS1 LIMA1 TSLIG3A CD2BP2 SRP54 C1orf35 SMC2 RPS19BP1 SAP30 PGAM1 PHGDH MARCKS COPE EIF3K COXFA4 UBE2NL RPL3 PSMA7 EIF1B YWHAG AP3S1 FECH ADNP PRRC2A SEH1L NOP56 AURKB PRDX6 CKAP5 TBK1 YWHAQ PFDN2 PBDC1 UQCRC2 UBE3A HSD17B12 NDUFA5 DNAJC9 TCOF1 CACYBP PRPF38B NDUFA9 NAA50 EXOSC1 PKM DARS1 RPS4X RPS11 CCAR2 RPS14 EIF6 WDR7 RBM4 SMU1 ZNF219 MRPL9 RRP1B QTRT1 CTNNBL1 GIT1 CBX2 RPSA TUBB2A CCNH PSME2 SF3A2 FYTTD1 PSMD6 ACTR1A SMG8 HP1BP3 TIMM13 TRIM28 FAU RBM39 UPF1 SFN TRIM21 RPS9 PCMT1 ALDH18A1 U2AF2 PSMB5 UTP18 SSB ARPC2 COPB2 PRPSAP1 PDHA1 RPL12 CCDC124 CDC23 EIF3F IWS1 SHMT1 PSMD2 CSNK2A2 SRP9 SMARCC2 TUBG1 FHL2 FKBP3 RPL15 NME1 MAP2 HSPA1A SNRPG RPL9 FBXW5 SDHB DNAJA2 GPHN RPS13 ZBTB39 FDFT1 SUPT16H STRAP WDR5 CUL2 DDX17 EEF1G EIF3L AFDN GSK3B LARP4 MTA2 CWC15 PSMA4 PSMD14 MORF4L1 TCERG1 FSCN1 ENAH CAPZB YTHDF2 DHX30 MIOS P4HB SAPCD2 PDHB PDLIM5 RBM15 PDIA6 AAR2 RPL17 MRPL13 PATZ1 EXOSC7 ARRB2 RPS15 DTD2 ARPIN PSMB1 PLRG1 LRRC59 CYCS BCAS2 ZC2HC1A ROGDI HADHA RPS28 NMT1 MDK MBD3 MAOA CALD1 HSPA8 TOMM34 TLE4 PSMB3 PEBP1 SART3 DDX49 SRSF5 CCNK RPL36A PAAF1 PPA2 CSTF1 EEF1E1 PCBP1 SMARCD1 THRAP3 CBX8 AGO2 RPS3A GRWD1 RRS1 RANGAP1 UTP4 RPL27A BYSL FMC1 H1-3 ELAVL3 TUBB1 PDE4C COPG1 PSMC5 GFM1 CYFIP1 PSMA1 UMPS CLPX GLYR1 CDC73 FAM162A HNRNPD CCT2 FLII MYL12A ALB TRMT112 PABPC4 DNAJB1 MAP7D2 ZBTB16 PSME3 SNRPA CCT4 DYNLL2 SMNDC1 ARCN1 POLR2B MAP4 NOMO1 COPG2 ZNF512 PRPS1 LMNB2 HNRNPUL2 TCF12 FEN1 NSF NDUFA8 RPL23 PSMD1 TUBB4A CAPZA1 LDHB EIF3G MAPRE1 BCLAF1 DDX5 ZNF827 AHCY DSP SSBP1 NOL6 NIPSNAP1 KAT8 ADAR SF3B1 RPS17 NDUFS1 EXOC4 THOC3 RAD21 WDR82 BUD31 CNOT7 ASL ZBED3 SCML2 RNPS1 H2AX TCP1 HNRNPH1 VPS26B APEX1 SHMT2 HSPE1 G3BP2 BUB3 RPS23 SMCHD1 PRPF3 EHMT1 RPL35A HDAC2 SLC25A5 PRDX2 MRPL43 HDAC10 NCBP2AS2 CKB MAP1B RBM22 FUS UCHL5 ENO1 KLC2 MRPS7 FHL3 GDI1 MYL6 ACTR3 CHTOP MCM3 STAG2 POLR3A USP39 MAP4K5 QARS1 MYL6B LDHA MTA1 AIFM1 FBL EIF2S3 PAK1IP1 DDX39B DCTN4 HNRNPM AVEN BCHE MRPL16 NBN EDF1 AIMP2 CLTA RPL31 PSMG1 RPL28 RSL1D1 DNAJA1 LIG3 YWHAB ZW10 COX4I1 HSPD1 TCP11L1 SKIC8 LARS1 TRIM29 NOL11 H1-5 SNRNP70 CHCHD3 MOGS MED15 RP9 CKMT1A KARS1 EXOSC10 MRPS12 AARSD1 HSPA6 SAP30BP PRKDC EIF2AK2 SNRPB2 RPL32 RAVER1 EEF1A2 NUCLEOLIN TXLNA TFAM EIF2B5 PRMT1 PSMD4 TPP2 CCDC86 CSTA KDM1A RFC3 HNRNPA3 PRDX3 TRA2A FUBP3 NDUFAF2 HNRNPK TXNRD1 MRTO4 ACADVL GATA2 LRRFIP2 ELAVL2 GTF2I SERBP1 CDK11A PCBP2 ZRANB2 DNAJC3 WDR11 HNRNPA1L2 TBL3 BAG2 RPL35 TCEA3 HDGF RSU1 GPI TRIP13 RNF2 GTF2B GTF3C5 RPL36 RPS25 CCT6A CWF19L1 CHLSN CTPS1 RBM10 NKIRAS2 HDLBP HSPA2 UBTF CCT5 ZWILCH EIF3D RPS19 SSRP1 SMARCD2 TPM1 RTRAF PSMA5 PHB2 DBH GTF2F2 GBA1 NTPCR RPN1 DYNC1LI1 TFAP2B POLDIP3 EIF4G1 CBX3 HNRNPF HCFC1 EIF2S2 SNRPE SPTAN1 EIF3E CRBN NOLC1 BASP1 MRPL12 SAMHD1 GNB2 ZNF664 RPL24 DPYSL2 ARGLU1 EIF3H DCAF7 GOT2 RPL7A RPL34 RPL18A DECR1 ACSL3 EIF3M LMNA IGF2BP3 RPS24 EIF4E EXOSC5 NSRP1 ATAD3A LANCL1 PPIL2 RALY RO60 MRPS16 IK EIF4B ARL6IP4 RDX LARP1 GFPT1 SRP72 ZMYM2 SALL4 AP2A2 TRIP4 SAP18 EDC3 GAR1 RPL37A RFC5 SEPTIN9 IFIT5 C3 HSD17B10 NUP93 SF3B6 TMA7 ATP5F1B LMNB1 PSME4 POLR2C CCDC137 PIN4 RPS7 POTEJ DDX21 DDB1 TUBB3 GATAD2B PTBP1 TCAF1 POLR1C DERPC DDX39A ERO1A PSMB6 MRPL19 FOCAD ALDH3A2 UBR2 FARSB NONO SNU13 CGGBP1 RPS10 MYEF2 PRDX4 FBLL1 WIZ MAD2L1 GSTP1 PNPT1 DDA1 STAG1 SEPTIN6 SRSF6 ERCC2 CNN3 HMGB2 DHX33 SLX9 VIRMA ALKBH5 GPATCH4 POLR3E ZNF672 ZNF22 ILF2 HSP90B1 PSMC3 SND1 SLIRP WAPL AQR WDR77 ATP5F1A MKI67 ZC3HAV1 RPL8 ANAPC7 VAT1 FLNC RPLP2 ZNF146 CNDP2 SYNJ2 MRPL39 CAND1 ACTR2 MYBBP1A RFC4 HELLS BANF1 NHEJ1 RPL22 PFKP MRPS25 DAP3 LRRFIP1 PRPH TPD52L2 PLBD2 RFC2 EXOSC3 TUBGCP2 ELOC RPS12 HSPH1 TRUB2 RPL10A DHX38 DDX50 GLUD1 PPIB VIM CSNK1E DERA DHX35 THOC1 WDR48 IDH2 PAICS CCT7 EIF2A HABP4 NLE1 EWSR1 ABCE1 PTMA USP7 AP3B1 RCOR1 SRP68 CSTF2 GTF2F1 RMDN1 DDX47 NOP2 SNW1 EMG1 PDS5B G3BP1 U2AF1 RPLP0 WDR18 CSNK2B SLC25A6 SKP1 ARHGEF7 EIF2B4 ATXN2L RTL1 RAB3GAP2 ACIN1 CALR SUGP1 NDUFS3 POLR1A RBBP4 MACROH2A1 EIF4A3 POLR3D SLC25A4 CCT8 HNRNPR NEDD1 DOCK7 CENPV CAPZA2 CDYL KPNA2 MYH9 SRSF7 SF3B2 CAAP1 PAXX MTREX NAGLU GAP43 SNRPB HNRNPC PSMD3 ACTG1 GPATCH11 IKZF2 NAP1L1 MRPS31 RPL23A SNRPA1 NUP155 EIF3CL SRFBP1 HSPA4L CDC27 HSPB1 DIABLO GALC HNRNPU GTF3C2 MRPS17 SEPTIN5 H2BC4 UTP15 HSD17B4 EZR SFPQ POLDIP2 XRCC4 DNAJB6 DSG1 PPHLN1 RAB7A RPL5 SLAIN2 HNRNPA2B1 ABCF1 LUC7L3 INA RBM7 PFKM PARP1 SRRM2 PSMD12 SMC3 PGK1 PDS5A TKT SUB1 RBM8A RRP9 GATAD2A SRSF9 KPNB1 NOP53 KLHL13 SEPTIN11 PRSS3 VWA8 POTEE TOP1 NAP1L4 SF3A1 DDX6 EEF1B2 TTC5 CSDE1 PPP1CB SASS6 CSNK1D TSLIG3B SRP19 NCOA5 PSMD10 PSMA2 DKC1 PCMTD2 CTNNA1 CCDC59 RPS18 RPL19 PRRC2C H1-10 DLST NSA2 PHF5A SMARCB1 FKBP5 RPP30 ZNF207 DDX19B PGAM5 CAD SRSF1 TUBB TIMM50 MCM7 GANAB CTSB SMARCC1 ANAPC4 SERF2 EIF4A1 ALDOC MRPL14 RPS4Y2 CSNK2A3 NUP214 ACLY RPS5 HSPA1L HNRNPA1 PAF1 CFL1 PDIA4 TFIP11 INSM2 PSMA3 DENND1A AP1B1 MCTS1 MRPS11 VPS4A HMGN5 SF3A3 DPYSL5 SERPINH1 IPO7 TSSC4 PSMC4 GADD45GIP1 GART MCMBP PAXBP1 EIF2B3 ABCF2 KLC1 IGBP1 PRPF6 TUBA1C U2SURP MARK2 NUP153 CHAF1B EIF4G2 NUMA1 CTU1 UCHL1 TUBA4A CPNE9 H1-0 FARSA DYNC1I2 PPM1G MTHFD1 EIF3J SLC25A12 RACK1 RPL26 PSMB2 MSI2 GCN1 MRPS35 PSMB4 DDX46 DNM2 PNN WTAP HNRNPUL1 RPL4 SPTBN1 CS ERGIC1 ATP5PD ETF1 DARS2 TMPO EIF2S1 VPS29 METAP1 DNM3 EEF1D KDM4C POP4 HSPA9 DEK CALU STIP1 TFB2M RPS6 PRPS2 ERH CCNB1 ALDH16A1 RPL13 CDK1 RBMX POLR3B EBNA1BP2 MCM5 MANF DCTN2 IKZF4 EED ZC3H14 RSRC1 SRRT RPS16 PDIA3 TAF4 CNOT9 ATP1A1 HK2 PRPF8 TARS1 YWHAE EFTUD2 MRRF RCN1 MCM4 ENY2 TRMT6 ATP5PO TRMT10C TPX2 NOP16 RAD50 API5 TBL1XR1 TXNL1 AKIRIN2 ATXN2 CDKN2AIP AP2M1 CHERP PCNP POLR1G DHX40 RPL30 PLD3 RPS27L CHD4 NDUFAF4 MSH6 STAU1 DRG1 PSME1 RPS15A RAF1 CDK9 CDK7 PRPF19 AIMP1 SEPTIN8 MRPS15 MCM6 NARS1 SPAST EXOSC2 POLR1D PDK1 CRYBG3 RBM34 PDLIM7 PLG STRBP CMSS1 EIF2B2 HSPA5 ATP5F1C PDK3 RPL14 SMARCE1 HNRNPDL CORO1C VPS16 DDX23 EIF4E2 ACADM EIF3B RCC2 AP3M1 ACAD9 PPIL4 GLUL GNE DNM1L FBXO21 EAPP PSMD13 KPNA6 NCDN DCLK1 HNRNPA0 PSMD11 ALYREF SRPK1 NDUFAF3

Column: 41467_2025_62099_MOESM5_ESM.xlsx-ALV-05-184-01-Gene_Symbol
Genes (1329): API5 SRRT CNOT1 PLOD1 DAP3 RCN1 INTS13 CTNNA1 EIF2S2 DCX SRSF9 POLR2A SMC1A ARCN1 RTCB SYNJ2 MAGED2 FECH DDX49 TAF9B SRSF11 GPRIN1 ZC3H14 U2SURP HABP4 KNOP1 WTAP RPS15 NDUFS3 RCC2 MAP7D2 EIF4E2 UTP15 MAP2 DYNC1H1 RSL1D1 PPP1CA FASN CHAMP1 WIZ PPP2CB WDR12 AURKA LRRFIP1 PSMA6 DNAJB1 YWHAG MDN1 ZMYM2 MCM4 NDUFS1 NUP214 RFC3 CSTF1 HDAC1 CDK1 SAP30BP HSPD1 RPAP3 GLO1 ARRB2 SLC25A5 GSK3B C11orf98 QARS1 TMA7 TPM1 PAAF1 KARS1 CCT7 RPL27A NEDD1 SEC13 MIOS PIP PDIA4 POLR1C ARPC5 RPL10 USP9X FMC1 WDR3 LLPH ZW10 GCN1 ARL6IP4 KLC1 RAD21 GATA2 PRKDC RBM8A PSMD6 POLR2H SNRNP70 ADNP DLST EXOSC5 RRP1B H4C1 SNRPA SEPTIN2 EZR ARPIN HARS2 DIABLO CPSF1 RNPS1 SUGP1 MOGS RCN2 RPL31 EEF1A2 RPS3 CHAF1B HNRNPCL3 TBL1XR1 MRPS34 AIFM1 GPATCH11 PNPT1 GATAD2B DENND1A RPS16 DBH ALDH1B1 KIF5C RBM25 PPIE CCT2 FCF1 PRPF38B ATP5PD COPB1 POLR1A WDR7 SRSF1 MRPS12 RPLP2 MYL12A SNW1 GTF3C5 PDLIM7 PFKL SEPTIN5 PPT1 DDX3X DPYSL2 MAB21L1 YWHAQ RO60 PDHB CHCHD3 AHCY PSMA2 NOP53 GART HSPA4L PRDX4 PDLIM5 NAP1L1 FSD1 CCDC86 SNRNP200 RPL7L1 DARS2 FARSB RPS4Y2 DSP RPS2 HSPBP1 MRTO4 PRPSAP1 PAXX SKIC3 YTHDF1 HNRNPC CCDC124 NBR1 EEF1B2 EXOSC10 NOL7 ATP5F1C ZNF207 PLBD2 MNAT1 NDUFA8 FNBP1L CSNK1E HNRNPDL EXOC1 TOMM34 CNOT7 H2BC4 CCT8 ELOC BAG2 PKM RAD50 PSMB5 HDAC10 PAXBP1 NME1 RPL24 YWHAZ SFN ACIN1 PCMTD2 GATAD2A CYFIP1 HSPA5 TUBA1C SARNP UTP4 RPS20 SF3B3 LMNA ZNF827 MRPL3 PPIL2 HNRNPR UTP18 PCNA PCBP1 SMARCD1 WBP11 GTF2B SRP19 EEF2 NHP2 ADAR USP7 PRPH WDR5 ABCE1 LDHB PPIB HP1BP3 VPS4A RPS17 SF3A3 RBM10 AKIRIN2 RPS3A CCDC59 SKIC8 CCT3 RPL23A GAPDH MYH9 EIF2AK2 PRRC2A RPL4 RCOR2 RPS13 PRRC2C POLR1D MAP7D1 UGGT2 RCC1 UBR1 CDC23 SERF2 POP4 NPM1 ALDH18A1 SNRNP40 SPTAN1 VPS26B SNRPG ZNF664 ARHGEF7 CDKN2AIP PSMB3 TFAP2B MSN DOCK7 ATXN2 ZWILCH FLNC CACYBP MAB21L2 VRK1 NDUFS5 U2AF1 KIF22 TRIP4 BUB3 GFPT1 HSPE1 CWF19L1 PCMTD1 DHX33 RSRC1 BCLAF1 PSME2 NUP35 COPE ACAD9 CDC5L NDUFAF4 PRPF6 PCMT1 CCNB1 INA PTGES2 RDX KDM1A STMN1 MTA2 ISYNA1 GRWD1 DHX30 RBM22 RPS7 RPL10A DNM1L EAPP CHERP EWSR1 DNMT1 FXR1 SMARCE1 RAB11A MTA3 HNRNPA1L2 BAG3 HSP90B1 ELAVL1 RAE1 PPWD1 TSSC4 TRIM21 RPL6 ACSL3 SAPCD2 COPZ1 MRPL43 POLR3C DDX17 ACTR3 PWP1 SPTBN1 MATR3 GTF3C2 MDH2 HNRNPH2 IK EXOSC7 SNRPD2 DNM3 NUP188 PRDX6 RPL26 NOP16 NUP153 NOL11 MYO1B DEFA3 PA2G4 GNB2 DSG1 C1QBP HADHA TCOF1 MRPL17 CSTF2T AARSD1 GTF3C4 NASP RMDN1 FBXW5 UMPS FRG1 DECR1 SEPTIN11 EIF4A1 LIG3 SERBP1 DARS1 SF3A2 VPS4B HIP1 PPP2R1A CORO1C SYNCRIP TLE4 VPS33A MRPL11 TCP11L1 AP2B1 RAB7A ATP5F1B NAA50 TRMT6 CBX2 CALR PRDX2 PSMD3 MRPL19 SNX27 CHTOP TUBB4A MTHFD2 HADHB G3BP1 RNF166 GTF2F2 MAP4K5 MRPS35 PSMC3 RPL35A PHB1 GMPPA PPA1 PPIL4 RBM4 TUBA3C ME2 RRP7A LRRC59 PRPF4 PRDX3 IGBP1 MYL6 IKZF4 MRPL1 SAP30 MRPS27 HSPA9 FOCAD MRPS28 HNRNPA0 VWA8 NOP2 HSPH1 RARS1 MCMBP CSNK2A3 CPNE8 CKAP5 DYNC1LI1 PAICS DRG1 ARHGEF6 PSME4 TUBB2A TUBB3 PSMC2 PSMA7 RBM39 AAR2 ETF1 TIMM13 ATP1A1 INTS14 NCBP2AS2 MRE11 EXOSC2 CRIPT EMG1 CDYL HDLBP TXNRD1 PHGDH LARS1 RPL18 RSU1 NUCLEOLIN EIF3I NOSIP POLR3A DDX6 RALY SRSF3 GLUD2 SHMT2 NSF GPI RPL19 PRAME AP2M1 SUPT16H RPL32 RTRAF HK2 NMT1 SNRPD1 PLOD3 MRPS18B PPP1CC PNO1 RPS6 DCTN2 CTNNBL1 EIF2B2 DHX15 MRPS15 EXOC4 PSMD1 PSMD8 ZNF672 VPS29 RBM7 DDX39B RPS9 FHL3 TSLIG3A TFIP11 WDR59 HNRNPA3 CCT4 MIEF1 CSTA SNRPB POLR2C SRSF6 VPS53 ABCF1 DHX35 RP9 AGK TSEN2 GTF2I SMARCC2 GDI2 CAPZB PDK1 NIPSNAP1 SLC25A6 ALDH7A1 EIF2B5 RPL30 EIF3J VCP NUP98 NXF1 LUC7L3 TSLIG3B FLNA RAB3GAP2 MBD3 ABCF2 SELENOH CALD1 FHL2 DIS3 POLR1B TRIM29 IMPDH2 CYCS DDX28 H1-0 MANF NOP58 HDAC6 RPL27 MARK2 GTF2F1 C1orf35 RPL36A RPUSD3 SRSF2 PNN SMC3 SF1 MCM6 FLYWCH2 TARS1 POTEJ PSMB1 NOP56 DNM2 POLR3E GSS COXFA4 DHX40 HNRNPD IGF2BP1 ZNF22 NDUFA9 AP3B1 PHF5A CTSC ARPC2 AIMP2 RBM34 RPL13 AFDN CPNE9 ERAL1 NKIRAS2 VARS1 XRCC6 WAPL DNAJC3 HTRA2 DCAF7 RPL12 MCRIP1 SF3B2 SNU13 SNRPE HNRNPUL2 LRPPRC FAM162A PDS5B CDK9 EXOSC1 PAF1 SARS1 TAF4 CSDE1 ACTN4 SPAST TUBB1 MFAP1 HRNR HSPA8 SRRM2 EIF2B4 RPS29 HNRNPH1 CSTF3 SEPTIN8 RPL38 RAN SMCHD1 RPS4X RUVBL2 CBX8 RPS5 ATAD3A MCM5 PSMD10 ERH MAD2L1 PSMD4 CTU1 SEPTIN9 ECD RPL9 KLHL13 HSD17B4 DNAJA2 RPL3 ABHD10 EED KIF5B USP39 PDS5A SMG9 RPS24 TBK1 STIP1 DERPC POLR1G RPL7A FEN1 POTEE CNOT10 VPS26A PDIA6 GPHN XRCC5 MAP1B SF3A1 HSPA6 HSD17B12 LRRFIP2 HSPA1L ASS1 SLC25A3 RPS25 MTHFD1 G3BP2 TCF12 WDR48 RPS27L DDX23 CHD4 PLG CNP RPL15 UBE3A NTPCR BAIAP2 EIF6 FUS GSTP1 HSPB1 UBE2NL RPS26 COPG2 HMGN5 RPL14 PLD3 UBR2 PSMC6 PCNP H1-10 GAP43 HNRNPUL1 PRMT5 IKZF2 SRP14 DDX1 PPP4C PHF6 TUBB SRPRB RPL34 NARS1 PARP1 RPS15A HSD17B10 MORF4L2 XRN2 ASCC2 VPS51 CCDC134 PSMA3 NCDN DNAJC9 ELOA PPAT ERCC2 ZC2HC1A PARK7 ANP32A PCBP2 PRMT1 TACC2 LDHA RFC5 RPL28 REPIN1 MARS1 PGK1 SMC4 RPS28 TUBA4A SCML2 POP1 FBLL1 TCEA3 CSE1L SMARCC1 EDC3 MYL6B SRP68 PYCR2 PSMC1 CTSB WDR83 RBM23 KLC4 AP3M1 NBN CRYBG3 DERA P4HB EEF1G ATXN2L SND1 LRCH2 FAU TIMM50 MSI2 CIRBP PYCR1 HNRNPU AP2A1 TCAF1 MRPL16 PFN1 RBFOX2 TXLNA SLAIN2 QTRT1 EIF3A MCM7 AP2A2 GLUL DDX41 SSBP1 CAD RAF1 CKAP2 SRFBP1 PATZ1 EBNA1BP2 NIPSNAP2 SHMT1 NUMA1 HNRNPM HNRNPA2B1 POLDIP3 NUP88 MRPL13 EIF2S1 CTNND1 SKP1 EIF3H RPL18A USP14 SRPK1 CLTA MRPL39 MYEF2 ELAVL3 PUF60 ACTR10 SRSF5 CAPRIN1 PHC2 KAT8 SRSF7 HTATSF1 HNRNPA1 COG4 TOMM70 STRAP CSNK1A1 NAP1L4 PGAM5 DDX5 RPP30 FKBP5 IDH2 NSA2 TLE3 PSMD7 VAT1 TUBGCP2 GLYR1 ALDOC RPF2 RPS11 RPS23 RPL8 EIF2S3 MRRF TRAP1 EEF1D RPS14 MRPS23 SDHB ENAH LMNB2 INSM2 SF3B6 ZFR ALKBH5 EXOSC3 CPSF7 TRUB2 PFKM COPA NONO UBTF RPS19 ACLY CSNK1D ASCC1 RBMX RPL35 CBX3 ETFA COPG1 SRSF12 CAPZA2 RTL1 HSP90AB1 DHX38 TLE5 PSME3 PPM1G WDR74 KHSRP THOC6 CAND1 TMPO RPL23 EIF3B LANCL1 WDR11 SRP9 DCAF10 PAK1IP1 CHLSN ZBED3 PSMD14 MRPL10 CSTF2 YARS2 PDE4C SUB1 EIF1B CDC73 GPATCH4 PSME1 FLII AP1B1 CUL2 NDUFA6 MRPS7 NDUFAF3 WAC MRPS31 EDF1 CNN3 RNF2 ALDOA NDUFAF2 MRPS16 TUBG1 EIF4E NUP62 ZNF346 FKBP4 HSPA1A RPL21 IGF2BP3 TFB2M RPS18 AP3S1 HDAC2 EIF4A3 NOP10 CAAP1 EIF3CL MYH10 MRPS25 VIM GOT2 SLIRP SLC25A4 SETSIP DYNC1I2 HNRNPH3 DYNLL2 ATP5PO ZNF146 EIF4G1 DDX21 FARSA CCNK NOL6 SEPTIN7 NLE1 METAP1 ANAPC1 CRBN MKI67 DCXR SF3B1 ACAT1 ZC3HAV1 CFAP20 PPOX MTREX HSP90AA1 NCBP1 PPA2 PSMA4 DPYSL5 KHDRBS1 MAPRE1 FUBP1 EIF3L PSMC5 RBM15 PABPC4 SRP72 BCAS2 HSPA4 PPIH CAP1 LIN7A CFL1 DCTN4 UBAP2L VPS35 WDR82 BANF1 SMNDC1 NCOA5 DNAJA1 CALU SNRPD3 ELAVL2 KLHL9 SMARCB1 LIMA1 PSMB4 RPP38 CLPX SLC25A12 ESYT2 THOC1 ACTR2 CALM2 HDGF TTC5 NOMO1 ENO1 TJP1 EIF3D DDX47 MRPS17 HELLS GNL3 PSIP1 AURKB POLR3D KPNA6 IPO9 STAG2 JUP RFC4 SAMHD1 LARP1 RPS10 EIF2B1 CAPZA1 H2AZ2 GLUD1 RBBP4 ZNF219 TRIP13 UPF1 NAGLU RPL17 EPRS1 NUP93 CMSS1 ARF4 CSNK2A2 PRPF19 RPL7 CWC15 PRPF3 ZNF512 TPX2 TRA2B GAR1 ILF3 PGAM1 PRPS1 CHCHD2 TRA2A HMGB2 C3 PYM1 HNRNPK HCFC1 RFC2 TCP1 CLTCL1 UCHL1 KLC2 EIF2A RPL11 SEPTIN6 MTPAP CDK7 ACTL6A SLC25A13 WDR43 SSRP1 DDX19B GANAB EIF3M NUP50 AIMP1 PHB2 DDX46 PSMB2 ILF2 IARS1 TRMT10C FUBP3 TRIM28 RPL5 DHX9 SNRPB2 EIF3K EEF1E1 VPS16 ERGIC1 SAP18 TFAP2A RBM28 MED15 ALB RPL22 NUDT21 TRMT112 PDIA3 KPNB1 PPP1CB DNAJC10 PSMD13 PSMD2 MRPS2 SF3B4 PPIL3 CNDP2 GNAS RBM14 PSMD12 PABPC1 CNOT9 KPNA2 PSMD5 EFTUD2 TBC1D5 DDX50 NOLC1 STEEP1 MYBBP1A FBL MAOA RPN1 ASL H1-3 BCHE H2AX GNE TCERG1 STRBP MAP1LC3B EXOSC4 ACTR1A YBX1 POLR2B MSH6 EIF3G MCTS1 POLDIP2 BUD31 RPS8 SMARCD2 FH TPI1 CDK11A RRS1 RPL37A PEBP1 CMBL YWHAE CLTC H3-7 UCHL5 MRPL37 CD2BP2 RRP9 GADD45GIP1 LYN ACTG1 ENY2 DDA1 ERO1A MORF4L1 DEK SNRPA1 RPS12 ACACA SKIC2 SART1 ARGLU1 ELOB XPO7 AVEN OXSM LARP4 PSMD11 DSC1 PTPMT1 MTA1 PLRG1 ANAPC7 PFKP MRPL14 THRAP3 RBBP7 NUP155 CENPV FDFT1 HNRNPL DTD2 CCDC137 MCM3 WDR77 P4HA1 SEH1L PSMA1 PTBP1 RANGAP1 BASP1 GIT2 ALDH16A1 DNAJA3 ACADVL RCL1 FBXO21 POLR3B PRPSAP2 THOC3 APEX1 TFAM SRP54 PRPF8 IFIT5 PSMB6 MDK CSNK2B MAP4 TXNL1 POLR1E PARD3 MALSU1 STAG1 SSB EIF3F SLC4A1AP HSPA2 RPLP0 DKC1 VASP ATP5F1A KAT2A UQCRC2 MARCKS PRSS3 EHMT1 STAU1 DDB1 PIN4 TUBA1A COX4I1 PPIG COPB2 POLR3F HNRNPAB DIMT1 IWS1 HNRNPF ACADM YTHDF2 EIF2B3 DCTN1 CCT6A NDUFA5 SEPTIN3 POLR2E MCM2 GALC SMU1 ANAPC4 TARDBP CDC27 DDC CS ZRANB2 PSMB7 SFPQ FYTTD1 GIT1 EIF3E EML4 TUFM CCNH CCAR2 DCLK1 RUVBL1 CCT5 TPP2 ATP6V1B2 H1-5 PSMC4 PPP6C PSMA5 SALL4 SSR4 ALYREF SMG8 RPSA PSMG1 YARS1 FKBP3 U2AF2 EIF4G2 AQR RAVER1 NSRP1 DNAJB6 SERPINH1 PDHA1 RPL36 TOP1 PDK3 TUBB6 RBM17 XRCC4 KDM4C COLGALT1 SASS6 SYN1 RACK1 GFM1 PFDN2 MACROH2A1 DDX39A NDUFS2 EIF4B ZNF692 LMNB1 PRPS2 CTPS1 NHEJ1 PBDC1 PSPC1 COPS2 ACOT8 TBL3 MRPL12 SMC2 CKMT1A
